Gene lists read by software from the paper's tables and supplementary files (Rummagene). Names were converted to human gene symbols, whatever the organism studied; row order is not kept.

Genes (80): CHTF8 GTF2H2C KRTAP10-11 TSPY3 EHHADH PROKR1 TCP10L AK6 CCDC7 NPIPA3 GNAS GAGE2E TSPO GSTT2 KCNA6 RPS17 KIR2DL3 ZNF705G PRNP HLA-DRB1 GAGE1 C4B CUX1 CDKN2A SULT1A3 KRTAP2-4 ADORA3 SIRPB1 HLA-B RAD54B NRXN3 PEDS1-UBE2V1 MOCS2 DNAAF19 CCZ1B PNMA6A CCL4L1 POLR2M RPL17-C18orf32 GPR21 NPIPA2 GAGE4 AGAP9 CALCA CCZ1 BBC3 TMED7-TICAM2 CSH1 SPAG11B LIMS3 NACA KIR2DS1 HNRNPCL3 MACF1 PRR20A ZFP64 DDTL ANXA8 TOR1AIP2 MECOM TSPY10 HLA-A TRAPPC2 HYPK NRXN2 CHRFAM7A GAGE12I RABGAP1L SPANXC ZNG1E AKAP7 ANXA8L1 H2BC5 TPSAB1 NRXN1 TOR2A ZNF365 SULT1A4 TMPO SEM1
Column: pone.0186039.s006.xlsx-C_One_gene_to_many_Uniprot_IDs-Unnamed_1
Caption: **S6 Table**  The correspondences between the UniProt_IDs and Entrez Gene IDs of the default PICKLE 2.0 (release 1) network at the two normalization levels.(A) The UniProt IDs in PICKLE 2.0 with no associated Entrez Gene ID; (B) The UniProt IDs in PICKLE 2.0 associated with multiple Entrez Gene IDs; (C) The Entrez Gene IDs in PICKLE 2.0 associated with multiple UniProt IDs; (provided as a separate Excel file with three respective sheets).(XLSX)  Click here for additional data file

Paper: PMC5638325
